Paper: PMC12864850
Source: Rummagene, which extracts columns of genes from supplementary tables. Genes are given as human symbols even where the study used another organism, and not in the table's order.

Column: 41598_2025_34633_MOESM4_ESM.docx-6-Microsatellite_markers_1
Genes (7): CHMP1A, CHMP2A, CHMP3, CHMP4A, CHMP5, CHMP6, CHMP7
